Source: Rummagene, which extracts columns of genes from supplementary tables. Genes are given as human symbols even where the study used another organism, and not in the table's order.

Genes (6): DKK1, GAPDH, RUNX2, SOST, TNFRSF11B, TNFSF11
Column: polymers-13-04140.nxml--Gene_Name_Base_Pair
Caption: follow: 1 µL of cDNA was added to specific primers (10 µM) shown in (**Table 2**)  Primers’ sequence and qRT-PCR conditionsGAPDHRDKK1SOSTSox9RUNX2OsterixCOLA1OPGRANKL

Paper: PMC8659966
